Gene lists read by software from the paper's tables and supplementary files (Rummagene). Names were converted to human gene symbols, whatever the organism studied; row order is not kept.

Genes (20): ADM, ANAPC5, ANPEP, ARHGEF3, CD38, CDA, GBP5, HINT1, KLRG1, LIMS1, LRG1, LY96, MCEMP1, MMP9, MXD1, PLBD1, PSMA5, RPS24, SMAP2, VPS29
Column: 12872_2022_2999_MOESM4_ESM.docx-0-Symbol
Caption: criteria FDR < 0.05, 92 DEmRNAs that were consistently up-regulated and down-regulated in the **4**  Additional file 4: Table S1 Top 10 up-regulated and down-regulated DEmRNAs

Paper: PMC9814319
